Source: Rummagene, which extracts columns of genes from supplementary tables. Genes are given as human symbols even where the study used another organism, and not in the table's order.

Genes (5): TBL1XR1 TRAF3 SETD2 POT1 FBXW7
Column: 41598_2025_Article_89245.nxml-Table_1-Gene_name

Genes (1314): HMGN3 SAXO5 SGTA PRR5L DNAH3 ASAH2 DOT1L HNRNPL TYK2 ADAMTSL1 PRPF6 TBC1D8 ACTB CYLC1 MLC1 RBM33 GALE NOTUM SF3B1 UNC13C PDK4 KHK GNB2 TRPC4 PLEC OR2W3 KATNIP FBN1 PHC1 UBR5 EVC2 APLP2 GPR149 NUP54 CBX4 AGPS WRN SPSB3 RAI2 QARS1 PACRG GABRE ARHGAP4 HUWE1 GNAT3 CHST4 ADCY2 ACSS3 FBN2 ZNF575 HS3ST6 SLC16A10 KIAA1671 BTBD2 ADIRF U2AF1 KCTD1 SLAIN2 MRFAP1 RNF2 PCYOX1L AGMO ANKH GLT6D1 LAMA4 PLEKHH2 IQGAP1 LTB ERBB2 LFNG GAB1 PAX3 RPS7 TLE1 SMC6 ARFIP1 SLC25A3 AASS ACTR2 TRAT1 TREML2 CDK12 SPTB IFNG WDFY4 BAHCC1 ECE2 NPEPPS UNC13A CLRN2 NUDT16L1 RASA2 NEB CUL9 TAF10 EZH2 PLXNA4 GALNT13 ABTB3 AJUBA CITED2 ATXN10 PNISR MED12 ZBTB47 SLC9A4 TRIM37 YTHDF3 NDUFB4 BPTF ACTR6 ITGA8 OXSR1 CDADC1 OBSCN ACSS1 MAP1A DVL1 TSPEAR HSPA5 PPP6C CCDC61 SCN1B DPYSL2 ATRX ZCCHC24 CD34 PPFIA2 GARIN4 ARAP3 TPM4 CCDC88A NEK8 DDX53 CAAP1 SLC25A16 GTF2A1 BMPR1A GRXCR1 IL13RA2 ZNF804A SMAD9 OC90 KRT2 UBAP2L TDRD3 TFAP2D CNBP OR5B2 DSC1 SUZ12 AUTS2 ALB DIDO1 IFIT5 MED12L IDH3B VWA5A CHD6 NCOR1 SHOC2 CEP70 NBAS MYH4 FAM50A KDM6B CNTNAP4 HNRNPF CARM1 HPCAL1 NFKBIA RNF213 PGD ZNF532 CNMD OR5K1 SLC18A3 SAMD4B TBCK TASOR EP300 ABLIM2 MYH13 FZD8 SUPT16H NDST4 MIGA1 MYH2 PGRMC2 CSGALNACT1 SEC11A RERE IMMP2L ADAM8 CROCC POT1 TSC22D3 CRB1 HMGB2 ARMC12 SH3TC1 MARCKS TRIM29 HAS1 NRXN1 KLHL32 ANKAR MYO15A TNIK TTC24 ADGRB3 CILP NLRP10 SATB2 MITF CYB5R3 ZNF687 YEATS4 FBXO39 LRRC30 NALCN TOMM70 DDX47 P3H2 ZFR GAL MRPL47 DDX6 MMRN1 GBE1 THAP8 NDUFA12 KDM3B STK35 TTC21B PGAM1 CAPN14 USP7 ADGRA3 CACNA2D1 HELZ2 SPTBN1 SNX13 MTHFD1 MAP1B ERBB4 SYNE3 HOXB9 NCOA2 ARPC1A LPIN3 MYO10 ZNF385B SYT8 WNK3 ATP13A4 TTBK1 CHRNA6 PIBF1 DCUN1D5 PLCL2 ARHGEF26 DNAJC13 TPR DCN PSMD14 RPF1 SLC34A1 CATSPERT SLC13A3 PABPC1 CKS1B SPEN PLK5 EIF4A2 PSMF1 TUBB3 TRIM2 USH2A SLC12A2 PABPN1 NSD3 ITPRID1 FBXW10B SERPINA7 TXNDC16 GMPS PGPEP1L NOL8 AKAP6 GPR161 ENTHD1 HEPHL1 RHOU COL28A1 BCKDK ZNF746 SOX2 OR52R1 TTC28 GADD45A THBS4 GALNTL6 NDUFAF1 ZFHX4 RNF10 RANBP1 CLN8 CACNA1S R3HDML SLC9A3 FAM135B PA2G4 ENTPD4 MYO9B ONECUT2 CYP26B1 P4HB LRRTM1 LHCGR PRRC2C HNRNPH3 LAX1 SACK1H ZNF630 TLK1 DPYSL3 TP63 ANGPT1 MZB1 PAK5 HLTF KIF21A MYO1C ZSWIM5 RPS29 DAAM2 PRR11 GOSR2 CCND3 MYH14 PTGES3 PDZRN3 RGS11 EIF4A1 CASP4 ACTN1 OR51T1 OR10J4 ARRDC3 SH2D3A MTOR WDR1 AHCYL1 PLCZ1 OR2D2 ADRM1 YWHAH PPIB DACH2 MYH10 SLC13A1 ITM2C UROC1 KHDRBS1 MYOM2 PPP1R9A CLASP1 SREK1 GPR183 ATP6V0A1 BMAL1 G3BP2 ZNF496 PTPRC ADAMTS18 SHANK1 CNTN5 IRF2BP2 TNRC6A KCND1 PLXNB3 RTF1 NCKAP1 GRIK4 XYLT2 TMCC3 DDX24 INTS6L MGA ATR DEPDC1B MIER3 KRT5 RAD21 ASNS PKDREJ WASHC1 SMARCA1 GPR65 MTUS1 SLITRK3 SLC25A30 HK1 POLM ZNF777 OTOGL XPO1 LRAT SMARCA4 FAM171A1 CLCA4 EPM2A PRDM2 PRKDC KCNG1 TRAF3 TYW3 TLR2 KCNH7 CYSLTR1 NCOA6 OPRD1 CHD8 PTPRR INSYN1 PXDN ZFYVE9 CCDC124 RPL22L1 LAMB1 UTRN PCDH10 JPH2 SCAF4 SPATA13 PDE10A SMU1 ITGB1 MYO1E TSLP CAD CYP26A1 TXNDC11 KDM6A HNRNPD SETBP1 NRG1 STAG2 MAP3K4 ATP13A3 PPP2CA DPH5 KPNA2 KMO MTNR1A CLTC PCDH15 PIK3CA KLF9 ARHGAP21 SOCS3 BAG6 APOE OGT PLEKHG4 TNN VCL CLN5 FANCA OR5AL1 SCRIB LRP3 SMC4 CAPZB SP140 ADAMDEC1 ENO3 HDGF OR10H2 DDX5 DDX39B DCHS2 OXA1L ZNF276 CSTF1 HNRNPU TPI1 SPACA1 SNAP25 PCBP1 RNF150 CTSZ CAST SCN10A SLC22A23 MMRN2 MIF WDR59 PIK3C2A PARG CYP27A1 GINS2 HNRNPR EVPL CHD4 TACR1 PPP3R1 ANK2 OTOG KRT75 MED23 ATP5F1B IGSF3 ST8SIA4 PER1 NUP205 PLPPR4 DMTF1 CTNNA1 EEF2 TOR2A AP1G1 SON UNC13B DAB1 CAMK2D PAX5 LTA4H FLNA PVALB EP400 H1-0 FREM2 PLXNA1 RANBP17 RPS6KA3 RAPGEF1 HEG1 SULT1A1 SACS SLCO4C1 SALL3 FFAR1 NAP1L5 TRAM1L1 MMP16 SYNCRIP NXPE4 EVA1B KNDC1 SRPX2 OTUD6A ASPHD1 B3GALNT2 AFF3 NPHP4 WDR87 ADAMTS5 TGDS ANKMY1 NBEAL2 CALU IDH1 ALDH6A1 DAPK1 RFC4 THOC2 ARF1 DMD PLCH1 GPC5 HECW1 DEK AHDC1 COL3A1 PDXDC1 PIGC CDH19 RBM6 THSD7B KCND3 DNHD1 WNK1 ARHGEF5 DPPA5 FCMR AOC3 ST8SIA1 KTN1 NOL4 LARS1 WDR97 RUNX1 POGZ ZMYM1 ARL14EP CACNA1E MATR3 LOXL1 MTAP SHROOM3 PPP1R15B FOXO6 FBXO38 TEX13B ATRNL1 ENGASE PARP11 SLC5A11 CPSF2 MS4A1 CLIP3 LRRIQ1 YTHDF2 PAXBP1 NOL12 UBA7 SPECC1 SLFN5 USP24 PDE12 GAS7 RPS8 RSF1 MGAM2 RBM19 MBD1 HGS RO60 FSIP2 FMN1 TMPRSS12 RAPGEF6 ACTL7A EPN1 CTNNB1 GOLM2 NDST1 ANAPC5 WDR73 SDK1 MYOG EOMES ADRA1A ABCC1 ZNF286A IPO7 LRRC32 TAOK2 PRRX2 MYT1L ATP8A1 PEAK1 PRPF8 PDE7A DSC2 HSPG2 H2AC20 SMURF2 ZNF217 CTNNA2 PSMD11 CCS FGFR1 FOCAD PTPN14 PCLO ABI3BP CNOT1 HSPH1 TEK PREX2 SARS1 TDRKH CPQ DDIAS ATP11A ISCA2 FAT3 EIF5B UFC1 BNIP5 GLE1 EXTL1 OR8K1 FUBP1 DPP10 PWWP2B LAMA5 OGFOD1 LMAN1L ZC3H13 ARHGAP39 LIN7C CBX5 TRIM16 CD1B PTPRJ SF1 AKAP11 SDHC TNPO3 SETD2 FAT1 ESRP2 QSER1 NRG3 NAA35 MTREX SRSF5 ADCY8 ACLY KCNQ3 AZIN1 DLC1 IMMT CSDE1 OAZ1 LINGO3 ECEL1 MORC2 DLG4 ADAM7 ARID1A RB1CC1 SOX17 GRIPAP1 NAPRT DDX3X MAN2B2 HSP90B1 MAP4K1 BCHE HMGA1 ATG4B KCTD15 KIF12 CCND2 SLCO1A2 OSBPL6 ZCCHC2 HCN4 RIF1 SYNM GCSAM PLEKHA1 IPO5 LRRC2 PTPRS TPH2 SPEG CHD9 VPS33A INPP4B CAPRIN1 DST METTL17 LIMCH1 ZDHHC13 SMC5 CPLANE1 WDR36 PCDH17 COL12A1 CUL2 CLTA CCDC160 UNC80 BUB1 KRT38 CBLB CACNG3 PTEN ZNHIT2 HSF4 MEF2C PLCL1 SNX5 AQP3 DCC PLEKHN1 IQGAP3 DNAH2 CFAP44 ALDH1B1 UBE2K ERCC2 ITPR1 H3-3A FHAD1 SLIT2 MCF2L2 TMCO4 SRSF9 MYH9 OR5B3 TEAD4 ABCC8 ADGRA1 GRIA1 PTPRF ISX POMGNT1 ZNF148 RAB10 SLC6A15 MAP3K14 PLS3 OR8D4 DUSP2 PSMB4 LARGE1 MAPK8IP3 EPHB6 EYA4 CEP126 CACNA1I MEGF8 NIPBL DLX6 STRAP TP53 PRPF38B UACA S1PR3 UBE2I UBTF H2AC8 RPS12 PCDH7 SENP2 IL17A TNRC18 STARD9 PRDM6 OGFR CRABP2 CADM2 KRAS FMN2 TLR7 SLC47A2 UBQLN1 ADGRL3 CLCN7 AMOT MYC BANF1 TAFA4 WWOX THAP10 SYT10 ROBO4 TSFM HOXC11 HSD17B4 RAB23 ARSL GRIK2 AKT3 SMO NEDD9 SIRT1 ZIC2 RADX WFIKKN2 MDH1 RFC1 ACVR1B PDHX EIF1B PDGFRB RELN CMSS1 TNFAIP6 CCNY LRRC18 TAF15 SLC39A7 ALPK2 AGPAT3 DSG4 DESI1 MGAT4A TECR H3C1 BCLAF1 INTU MFGE8 TMC5 L3MBTL4 MRPL10 THOC3 DDI1 ST18 RPAP2 ADCY4 CFAP298 GOLGA3 SRF LITAFD SF3A1 TAC3 TRIM28 LAMA2 AARS2 RBM26 POU3F3 POU2F1 ANP32E TAF1 PTPRT COL2A1 AGO4 ATXN3 EPHA4 ZRANB1 CNN3 TAX1BP3 TRMT6 TTC4 PCSK5 DHRS7B HECTD1 CTTN TM9SF2 WTIP ABCA13 KIF26A VIL1 ELMO1 TOX3 MEI1 EFCAB5 FOXG1 IL27RA TXNIP NR1I3 NFKBIE TNFRSF11B NACC2 TRPC3 TEX15 SLC25A18 H3C8 CCN4 DAZAP1 CAND1 RPS9 EIF2AK4 NKTR APOL5 LY9 TBL1XR1 SLC8A1 CIP2A DHX40 ODF1 CAPN2 CLIP2 KANK3 ELOVL5 TRIO HGFAC EXOC3L2 SPTAN1 USP15 MICAL1 GTF2I LRRN1 NTSR2 CWC22 SRSF11 DDX19A PTPRK PDE5A GLP2R COL5A1 MOV10L1 PCDH9 DDOST TCEA1 EIF1AX EIF4G2 GNAS DIAPH2 FRAT1 AFAP1 ZNF580 TAOK1 SERINC1 RAB3GAP1 PIK3CD TRIM71 SERPINF1 TCEAL6 RNPS1 CCNO MNDA KPNB1 MIX23 EIF3M CCT3 GBF1 PPM1G MYBPC2 SLC22A2 PIEZO2 IMPG1 POLR2A CTSS DOCK5 MUC16 CLPX EEFSEC CCSER1 UGP2 ENTPD7 METTL5 MRPS30 DICER1 SP3 LRRN3 CIC PIM3 SERBP1 OR2L3 WSB1 TCP1 BCL11B OR1M1 MAL2 ANKFN1 MSL1 COL1A2 KIAA1210 ZNF517 GUCA1C FBXO11 CDH23 ADAMTS17 DDX17 SLC6A2 PIGO EIF2AK3 NUFIP2 ZNF638 KCNC1 UBE3B PROB1 NKD1 RANBP2 MAPKAP1 MACF1 TMEM255B ACTG1 KDM1A ANXA11 WSCD1 PPM1A BSN NPR2 HMGB4 HNRNPA2B1 PC TTK PCF11 TEX10 PARN RARA INTS1 EIF5A CELF1 AZI2 RYR2 KRT17 MTHFD1L SEMA5A CSE1L HS6ST3 COPS4 TSHZ2 MAN1A2 CBL USP9X BIRC2 UBE2E1 P2RY1 NPBWR1 CTNND1 RTN4RL1 ZNF133 ITPR3 SEC31A LCORL GALNT2 DDX1 EXPH5 GPR26 COPS9 MED18 TOP2A SEPTIN11 PHC3 ROBO1 HGF FGD4 SHANK3 ILF3 JAKMIP3 MAP9 ZKSCAN2 GIMAP6 HPX MRPS33 UBXN10 SEC24A PSMC3 RFC3 TRIM24 IGF2R SLC4A7 CA11 PER2 HDAC5 ZSWIM4 ARHGEF11 EIF4G1 MYCBP2 PHF20L1 DHX15 GBGT1 NEK10 FOXP1 HCRTR2 CELSR1 CD164L2 PRMT1 DENND5A CKAP5 ETV1 PIK3R1 PDK3 POLE4 CCT8 BRWD3 DYNC1H1 SHOX2 AHNAK2 NONO ENAH MEGF10 SCN3A XRCC6 FNBP1L ARHGAP17 ZMYND8 MAGEB10 ORC2 ICAM2 SPTLC1 MTA1 DSTN RBFOX1 KIF26B AASDH BHLHE41 PDIA3 RIOK3 KIF7 CALM3 SAMHD1 NLGN2 TECTA FAM131B CDC42 ADNP API5 SIN3A PTMS PSMB8 FNDC1 CLDN17 SOST ARCN1 PADI3 ADRA2C PCYT2 INSRR NIPSNAP1 DENND5B SLC15A1 TMEM201 OR52A1 PTPRB FSTL1 CALHM3 LUZP2 RELB DNAH5 GARS1 TRIP11 ATP1A1 ACACB QRICH2 CSMD1 PBX2 APLP1 PRKAR1A KDR DYSF LARP1 VCP INSYN2A TENM2 TOGARAM1 PFDN5 TRAF2 ABCB8 MAST4 LOXL2 SGIP1 HERC2 CDH10 RAD23A MROH2A CCDC180 FXR1 SMC1A SIX4 LYG1 CCR9 PCNP COL5A3 MSI1 SNAPC2 FAM222A CCNA2 COL11A1 PLEKHH1 MRGPRX2 IGF2BP2 FBXW7 ST6GAL2 ZFAND5 ZHX1 TENM1 GRIN3A BAZ2B NIN ADGRL2 GSK3A SDHAF2 ARHGEF1 GPR35 CYTH2 PODN OCLN FBXW9 PTK2 ZNF624 GUCA1A AFDN PNLIPRP2 SPOCK2 TNR MYO1H INO80C KIAA0319L NUP62 ELF4 TOR1A ME3 CCDC73 ETHE1 ZFP36L1 PLK3 RNF133 DNAH14 MCM6 GRIK5 HMGCS2 TTN PDZD2 SELENOH MFN1 TOR1AIP1 CLDN20 MCM4 SPG7 MAP3K7 SRRM2 PHKA2 PTGS2 NCS1 EIF3E STAB1 CRYBG1 SPATA21 CYP2F1 GLI3 DPYS CCL28 DOC2A PRR14L OLFM3 XKR4 ARID2 P2RY12 KLHL25 SEMA5B WIPF3 GINS3
Column: 41598_2025_89245_MOESM1_ESM.xlsx-Sup_Table_S6-Unnamed_9

Genes (11): TP53 RARA TRAF3 POT1 FBXW7 DDX3X SUZ12 MYC CAMK2D H3C8 OGT
Column: 41598_2025_89245_MOESM1_ESM.xlsx-Sup_Table_S7-Unnamed_2

Genes (9): ABRA PRAME AHNAK2 OR1L6 ANGPTL7 RFT1 KPNA4 ABCB1 ADAMTS5
Column: 41598_2025_89245_MOESM1_ESM.xlsx-Sup_Table_S8-Unnamed_12

Genes (9): RAB36 ADARB1 ABCB4 OR1L8 NMD3 ADAMTS3 AKT1 GJC3 TKT
Column: 41598_2025_89245_MOESM1_ESM.xlsx-Sup_Table_S8-Unnamed_13

Genes (9): CASZ1 RSPH14 PPM1L OR5C1 ATP5MJ ADAM22 AIRE ADCK5 OR2AE1
Column: 41598_2025_89245_MOESM1_ESM.xlsx-Sup_Table_S8-Unnamed_14

Genes (9): BRF1 PTGS1 CENPS ADCYAP1R1 SMC4 ZNF280B TRIM4 ADCY8 APP
Column: 41598_2025_89245_MOESM1_ESM.xlsx-Sup_Table_S8-Unnamed_15

Genes (7): ZKSCAN1 ADGRB1 CLCN6 ATP5PF AGMO BTBD6 TRIM59
Column: 41598_2025_89245_MOESM1_ESM.xlsx-Sup_Table_S8-Unnamed_16

Genes (5): ADGRL3 CDCA4 ATP5PO AGR2 DFFA
Column: 41598_2025_89245_MOESM1_ESM.xlsx-Sup_Table_S8-Unnamed_17

Genes (5): DISP3 AFM CEP170B AHCYL2 B3GALT5
Column: 41598_2025_89245_MOESM1_ESM.xlsx-Sup_Table_S8-Unnamed_18

Genes (5): CLBA1 BACE2 AFP AHR DRAXIN
Column: 41598_2025_89245_MOESM1_ESM.xlsx-Sup_Table_S8-Unnamed_19

Genes (5): EXOSC10 CRIP1 AKAP9 BACH1 AGO2
Column: 41598_2025_89245_MOESM1_ESM.xlsx-Sup_Table_S8-Unnamed_20

Genes (5): ALB FBXO2 CRIP2 BRWD1 AKR1B1
Column: 41598_2025_89245_MOESM1_ESM.xlsx-Sup_Table_S8-Unnamed_21

Genes (5): BTG3 GPR132 ANKIB1 FBXO6 AMBN
Column: 41598_2025_89245_MOESM1_ESM.xlsx-Sup_Table_S8-Unnamed_22

Genes (5): AMTN KIAA2013 KIF26A C2CD2 ANKMY2
Column: 41598_2025_89245_MOESM1_ESM.xlsx-Sup_Table_S8-Unnamed_23

Genes (5): CADM2 MIIP PLD4 ANXA13 ARF5
Column: 41598_2025_89245_MOESM1_ESM.xlsx-Sup_Table_S8-Unnamed_27

Genes (5): CBR3 ARC PPP1R13B ARL4A MTHFR
Column: 41598_2025_89245_MOESM1_ESM.xlsx-Sup_Table_S8-Unnamed_28

Genes (5): ARL9 MTOR ASB15 RD3L CBS
Column: 41598_2025_89245_MOESM1_ESM.xlsx-Sup_Table_S8-Unnamed_29

Genes (5): CCDC34 ASB4 NPPA ASAP1 SIVA1
Column: 41598_2025_89245_MOESM1_ESM.xlsx-Sup_Table_S8-Unnamed_30

Genes (5): TDRD9 CCT8 ASNS ATAD2 NPPB
Column: 41598_2025_89245_MOESM1_ESM.xlsx-Sup_Table_S8-Unnamed_31

Genes (5): TEDC1 ATP10D ASZ1 PEX14 CFAP298
Column: 41598_2025_89245_MOESM1_ESM.xlsx-Sup_Table_S8-Unnamed_32

Genes (5): ATP6V1F TMEM121 CFAP410 PGD ATP6V1C1
Column: 41598_2025_89245_MOESM1_ESM.xlsx-Sup_Table_S8-Unnamed_33

Genes (5): ATP8A1 SPMIP1 PLOD1 CGGBP1 TMEM179
Column: 41598_2025_89245_MOESM1_ESM.xlsx-Sup_Table_S8-Unnamed_34

Genes (5): AZIN1 SRM CHAF1B XRCC3 BBS9
Column: 41598_2025_89245_MOESM1_ESM.xlsx-Sup_Table_S8-Unnamed_35

Genes (5): BET1 CHMP2B BAALC ZBTB42 TNFRSF1B
Column: 41598_2025_89245_MOESM1_ESM.xlsx-Sup_Table_S8-Unnamed_36

Genes (5): ZFYVE21 CHODL BEND4 BMPER TNFRSF8
Column: 41598_2025_89245_MOESM1_ESM.xlsx-Sup_Table_S8-Unnamed_37

Paper: PMC11807134
